Paper: PMC11264416
Gene lists read by software from the paper's tables and supplementary files (Rummagene). Names were converted to human gene symbols, whatever the organism studied; row order is not kept.

Column: 13046_2024_3127_MOESM1_ESM.docx-0-BAAs_and_Whites; 13046_2024_3127_MOESM1_ESM.docx-0-Whites
Genes (20): MUC16, LRP1B, SYNE1, DMD, CASP8, CSMD3, PCLO, KMT2D, NOTCH1, TTN, XIRP2, DNAH5, FLG, CDKN2A, TP53, FAT1, NSD1, PIK3CA, USH2A, RYR2

Column: 13046_2024_3127_MOESM1_ESM.docx-0-BAAs
Genes (20): CSMD3, RYR2, TTN, FAT1, DNAH5, FAM135B, KMT2D, MUC16, LRP1B, NOTCH1, CDKN2A, TP53, SYNE1, COL11A1, RUNX1T1, NSD1, RELN, LRRC4C, PKHD1L1, UNC13C
